Paper: PMC9909915
Source: Rummagene, which extracts columns of genes from supplementary tables. Genes are given as human symbols even where the study used another organism, and not in the table's order.

Column: 12920_2023_1450_MOESM6_ESM.xlsx-Sheet1-EIF4A2
Caption: the GEO data repository (https://www.ncbi.nlm.nih.gov/geo/) and TCGA data repository (http://cancergenome.nih.gov/), including the accession numbers: GSE1**6**  Additional file 6. The specific information of DEcircRNAs identified in this study
Genes (193): ABHD12 ABHD6 ACER2 ADGRB3 AFF2 AFMID AGTPBP1 AHCY AKR1E2 ANKH ANKRD17 AP1M2 APBB2 ARHGAP32 ARHGEF28 ARL6IP6 ARPC1B ARPP21 ASH1L ATE1 ATF2 ATOX1 ATRNL1 ATXN10 ATXN7 BAX BCL7A BNIP3L BRSK1 BTBD10 C2CD5 CACTIN CARNMT1 CCND2 CDK13 CDK4 CLCC1 CNIH2 CNPY3 COBL COL1A1 CPEB3 CRPPA DENND1A DHRS1 DNAJC11 DNAJC6 DUSP22 ECPAS EDIL3 EFTUD2 EIF4EBP1 EPB41L5 ERC1 ERMARD EXOC7 FAF1 FANCA FBN3 FMN1 FMN2 FTO GABRG3 GARNL3 GAS2 GDAP2 GLCCI1 GLT1D1 HECW1 HECW2 HERC1 HLCS HOMER1 IP6K2 JUN KAT6A KAT6B KHDRBS3 KIF18B KLHL2 KLHL24 KRAS LDB2 LMBR1 LMF1 LRBA LRIG1 MAML3 MAN1A2 MAP3K5 MCTP1 MEIS3 MRPS35 MSI2 MVB12B MYCBP2 MYO10 NALCN NARF NAV3 NDRG3 NES NLK NPTN NRXN1 OCA2 P2RX1 PCCA PCNX2 PDE1C PDE4B PDE4D PDE4DIP PIAS1 PKD2 PKP4 PLCL2 PLEKHM3 PLK1 PNKD PRKCB PSMB1 PTK2 PTP4A2 PTPRD QTMAN R3HDM1 RAPGEF5 RASGRF2 REPS2 RERE RFWD3 RIMS2 RLF RNF10 RNF138 RPL39 RPLP2 RPS11 RPS6KC1 SATB1 SATB2 SERGEF SERINC2 SIRT5 SKA3 SLAIN1 SLC37A3 SLC8A1 SMARCC1 SNTB2 SOBP SOD2 SPI1 SRRM1 ST6GAL2 STIM1 STK39 SUSD1 SYN3 TACC1 TEX2 TIPARP TMCC1 TMEM245 TPCN1 TPRN TRIM2 TRIO TTC39C TUSC3 TXNIP UBA2 UBE2E3 UBR5 UIMC1 USP10 VMP1 VPS18 VPS8 WDR7 WIPF1 WWC3 XXYLT1 YPEL2 ZC3HC1 ZDHHC20 ZEB1 ZFR ZNF148 ZNF236 ZNF358 ZNF365
